Paper: PMC7452874
Source: Rummagene, which extracts columns of genes from supplementary tables. Genes are given as human symbols even where the study used another organism, and not in the table's order.

Column: 18_2019_Article_3387.nxml--Gene
Caption: for HIF-3α2 binding sites identified by ChIP-seq in EPO, angiopoietin-like-4 (ANGPTL4) and Histone Cluster **1**  Sequences of the primers used in cloning, mutagenesis, RNA interference, qPCR analyses, ChIP studies, and luciferase reporter experimentsACTBANGPTL4EIF5AEPAS1EPO(Control)EPORHIF1AHIF3AHIST1H2BKHPRT1PMB6PSMD5PTX3SLC6A14TBPTMEM27
Genes (15): ACTB, ANGPTL4, CLTRN, EIF5A, EPAS1, EPO, EPOR, H2BC12, HIF1A, HIF3A, HPRT1, PSMD5, PTX3, SLC6A14, TBP
